Paper: PMC11164887
Source: Rummagene, which extracts columns of genes from supplementary tables. Genes are given as human symbols even where the study used another organism, and not in the table's order.

Column: 41598_2024_Article_64350.nxml-Table_2-Gene
Genes (9): RPLP0, SOD1, PARP1, RPS17, CDKN1A, CCNB1, SOD2, SIRT1, H3-3A
